Paper: PMC8819719
Gene lists read by software from the paper's tables and supplementary files (Rummagene). Names were converted to human gene symbols, whatever the organism studied; row order is not kept.

Column: main.nxml--Country_1
Caption: we show the keywords that have been selected by both Boruta and Lasso algorithms. **Table A.2**  Number of selected keywordsIEITLTLULVMTNLPLPTROSESISK
Genes (7): BCAM, CALR, DKK1, F2, LTA, MCAT, SI
